Gene lists read by software from the paper's tables and supplementary files (Rummagene). Names were converted to human gene symbols, whatever the organism studied; row order is not kept.

Genes (13): UGP2, PCDH15, HNRNPLL, PSMB7, RPAIN, TCF4, KIF23, KIF1B, PCBP4, CYRIA, KHDRBS3, ITGA7, ELOC
Column: JCMM-24-13171.nxml--Gene_symbol
Caption: regression analysis (P < .05), wherein 3983 AS events were favourable (hazard ratio < **1**)  17 AS events of the signature identified by Cox proportional hazards modelKIF1BPCDH15ITGA7KIF23RPAINTCF4FAM49AHNRNPLLUGP2PCBP4NGR1TCEB1KHDRBS3PSMB7

Paper: PMC7701518
